Source: Rummagene, which extracts columns of genes from supplementary tables. Genes are given as human symbols even where the study used another organism, and not in the table's order.

Genes (147): ZNF503 RET ACTN2 TRDN MT1E BMI1 ZNRF2 LRRC15 DIPK2A VAT1L TSPAN5 CPNE6 CCDC152 CTNNA3 KLF4 RGS1 JUND PTN ART5 COL5A3 MIA2 ANGPT2 TTC6 PELI2 C9orf72 MT1X KCNK1 PHLDA1 FOXC1 PDK4 CXXC4 DLK1 FBLN1 NR4A2 FABP4 NPAS3 DNAAF10 FAM9B SOCS1 MEIOB PLAG1 IGFBP1 FOS DNAJC12 GPAT3 CSRNP1 CXCL2 CCN2 BASP1 PKIA RHOB SPTBN5 ADCYAP1R1 GJA1 ST3GAL6 KCNN3 AKR1B10 CPEB3 SOX17 DEPP1 CADM2 RASL10A CEBPD SOCS3 MT1G MAFF GABRG3 RBMS1 IL1RAP HOXA3 NEGR1 GPR160 GADD45G CFAP90 GATA3 DOK6 CDKN1C EYA4 ADAM23 CEBPB PPP1R3G JUNB H4C11 SLC19A2 SOCS2 PRKG2 TBX18 EDN1 KL MMP9 PRDM1 GADD45B KLHDC1 GRIP1 RNF138 HS3ST2 MKX KCTD12 CHIC1 SNCAIP GSTM5 CYP2C19 NR0B2 DTNA FMO1 JCHAIN UGT2A1 CIDEC TNR SUSD5 SLC16A9 FCAMR KPNA5 ID2 NR4A1 SNAP25 TREM2 TENM3 AKR1B15 PRKAR2B CBLN4 MYZAP EGR1 SLC38A2 FAM89A ADAMTS1 SLC22A10 PRIMA1 HPRT1 TMEM233 VIL1 INHBB ZFAND5 CNKSR2 POLR2J3 TP53I3 UGT3A2 GPR183 LPL FAM241A PCK1 APOL5 GPM6B RDH12 TNFRSF12A DUSP2 IRS2
Column: DataSheet1.CSV--Gene
Caption: Click here for additional data file

Paper: PMC9676265
